Paper: PMC12137620
Source: Rummagene, which extracts columns of genes from supplementary tables. Genes are given as human symbols even where the study used another organism, and not in the table's order.

Column: CTM2-15-e70359-s002.xlsx-prognostic_glioma_Unfavorable-Gene
Genes (199): ABCB9, ACHE, ADAM15, ADAMTSL4, ADRA1B, AEBP1, ALPL, ANKH, AP3S1, ARMC10, ATP6AP1, B3GAT3, B4GALT7, BACE2, BCL3, BET1, BET1L, BIRC3, C11orf24, CABCOCO1, CARD19, CCDC74A, CCM2, CD81, CEND1, CHI3L2, CLCF1, CLEC18B, CNIH2, CNPY4, COL16A1, COL22A1, COL27A1, COL5A1, CRELD1, CTF1, CTSL, CUX1, CYGB, DBNL, DEAF1, DENND2A, DMTN, DNAJC30, DTX2, DYNLT3, EID3, EIF4H, EMP2, EN2, ENO1, EPHB6, EPHX4, EPS8L2, ERLIN2, ETNK2, FAHD2B, FAM110C, FAM174A, FBXO17, FKBP9, FLNC, FN3KRP, FNDC3B, FOSL1, FXYD1, G0S2, GALNT11, GHDC, GJB2, GNS, GOLT1A, GPC5, GRN, HGSNAT, HOXB2, HPCAL1, HPS1, HS3ST2, IGFBP6, IL4I1, IMPDH1, ISG20, ITPKA, KCNN4, KDELR2, KHNYN, LGR6, LITAF, LOC730098, LOXL1, LOXL2, LOXL4, LRRC61, LSP1, MANBA, MAP2K1, MAP3K6, MDK, ME1, MED10, MGAT4B, MICAL2, MOB2, MSC, MT1H, MTHFS, MXRA5, NACAD, NAGLU, NNAT, NRP1, NSUN5, NTAN1, NXPH4, OBSL1, OLFM1, OPN3, PAK1, PCDHGB2, PCSK1, PDGFA, PDIA4, PDZK1IP1, PGBD5, PLAAT5, PLK2, PNPLA4, PODNL1, POR, PRICKLE1, PRNP, PRPH, PTPRN, PTPRN2, PTPRU, PXN, QPRT, RAB3D, RABGEF1, RARRES1, RARRES2, RASSF7, RCC1L, REEP2, RGS14, RGS4, RHBDD2, RNF175, RPL39L, RPP25, RRAS, SARDH, SCX, SDC1, SEMA4F, SERGEF, SEZ6L2, SH3BP2, SHISA6, SIL1, SIMC1, SLC10A3, SLC12A5, SLC2A6, SLC35C1, SLC46A1, SLC47A2, SLC67A2, SLC6A6, SLC9A1, SLC9A7, SMAGP, SMPD1, SNX10, SPAG4, SPMIP4, SSC4D, STAC2, STC1, SYT5, TAFA3, TAX1BP3, TCAF2, THY1, TNFSF13, TOLLIP, TSPAN13, TSPAN4, TXNDC11, UBXN10, ULBP2, VGF, VILL, VSNL1, WFDC2, ZDHHC18, ZDHHC24, ZNF618

Column: CTM2-15-e70359-s009.xlsx-Sheet0-Gene_Names_1
Genes (896): ABCC8, ACE2, ACER1, ACER2, ACKR3, ACTB, ACTL6A, ADAM10, ADAM17, ADAR, ADGRB1, ADGRG1, ADIPOQ, ADM, AGER, AHR, AIF1, AIM2, AIMP1, AKAP8, AKT1, AKT2, AKT3, ALCAM, ALK, ALOX12, ALOX15B, AMBRA1, ANG, ANGPT1, ANGPTL4, ANKRD9, ANO1, AOC1, APC, APEX2, APOA1, APOE, APP, AR, AREG, ARFGEF2, ARG2, ARHGAP29, ARHGEF2, ARMC12, ASAH1, ASAH2, ATF2, ATM, ATP5F1A, ATRAID, AURKB, AXL, B4GALT1, BAD, BAP1, BAX, BCL11B, BCL3, BCL7B, BECN1, BICRA, BICRAL, BIN1, BIRC2, BIRC3, BIRC5, BIRC7, BLCAP, BLOC1S2, BMI1, BMP10, BMPR1A, BMX, BRCA1, BRCA2, BRD9, BRINP1, BRINP3, BSG, BTC, BTG2, BTK, BTRC, C1QL4, C1orf56, CACUL1, CADM4, CAMP, CARD14, CASP3, CBFA2T2, CBFA2T3, CBL, CCDC134, CCL11, CCL14, CCL16, CCL19, CCL2, CCL20, CCL23, CCL24, CCL26, CCL3, CCL3L1, CCL5, CCN3, CCND1, CCND3, CCNDBP1, CCNE1, CCPG1, CCR2, CD101, CD160, CD226, CD248, CD274, CD276, CD33, CD34, CD40, CD40LG, CD47, CD70, CD74, CD9, CDC73, CDCP1, CDHR2, CDK1, CDK10, CDK4, CDK5RAP3, CDKN1A, CDKN1B, CDKN1C, CDKN2A, CDKN2AIP, CDKN2B, CDKN2C, CDKN2D, CEACAM1, CEACAM6, CEBPA, CEMIP, CERS2, CFLAR, CHD5, CHEK1, CHP2, CHRNA7, CIAO1, CIB1, CLDN1, CLEC7A, CLIC4, CLU, CNMD, COL18A1, COL4A1, COL4A2, COL4A3, COMMD1, CPEB4, CREB3, CRIPTO, CRLF2, CRNN, CRTAM, CSNK2A1, CSNK2A3, CTCF, CTNNB1, CTSH, CUL3, CX3CL1, CX3CR1, CXCL1, CXCL10, CXCL5, CXCL8, CYBA, CYLD, CYP1B1, CYP3A4, DAB2, DAB2IP, DAPK3, DBF4, DCDC2, DCHS2, DDIT3, DDIT4, DDOST, DDR1, DDR2, DDX17, DDX56, DHX9, DICER1, DIS3L2, DLC1, DLEC1, DLG1, DLG3, DLX5, DMRT1, DNAJA3, DNAJC27, DNMT1, DOCK8, DPP4, E2F1, E2F3, E4F1, EAF2, EBAG9, ECM1, ECT2, EDN1, EEF1E1, EGFL7, EGFR, EGR1, EHF, EIF2AK2, EIF3A, EIF3B, EIF3E, EIF3G, EIF3K, EIF5A, ELAPOR1, ELF4, EMILIN1, EMP2, EMP3, ENG, ENPP2, ENTPD5, EPB41L3, EPCAM, EPHA1, EPHA2, EPHA4, EPHB1, EPHB2, ERBB2, ERBB4, ERCC1, ERN1, ERRFI1, ESM1, ESR1, EXT1, EXTL3, EZH2, F2RL1, FABP7, FADD, FAM107A, FAP, FASLG, FAT4, FBLN1, FBXL2, FBXW7, FCGR3A, FERMT1, FERMT2, FES, FGF2, FGF23, FGF9, FGFBP1, FGFR3, FGFR4, FGL1, FHIP2B, FHIT, FILIP1L, FLCN, FLT1, FLT4, FN1, FOLR1, FOLR2, FOS, FOXC1, FOXO1, FOXP1, FOXP3, FRK, FRS2, FTH1, FTO, FUT1, FXR1, FYRD1, FZD5, GABARAP, GAS6, GATA3, GBA1, GDF2, GDNF, GGNBP2, GHRH, GHRL, GHSR, GINS1, GINS4, GKN2, GLS2, GMFB, GNA12, GNA13, GNL2, GNL3, GPER1, GPNMB, GPR15LG, GREB1, GREM1, GRK5, GSDME, GSTP1, H2AC4, H2AC6, HABP2, HAS2, HAVCR2, HDAC1, HDAC2, HDAC6, HELLS, HES1, HGS, HIF1A, HILPDA, HIPK1, HIPK2, HLA-A, HLA-DRB1, HLA-E, HMGA1, HMGB1, HNRNPU, HP1BP3, HPGD, HPSE, HRAS, HRG, HSP90AA1, HSPA1A, HSPA1B, HSPD1, HTRA1, HUWE1, HYAL1, IDO1, IFI16, IFNA2, IFNB1, IFNG, IGF1, IGF1R, IGF2BP1, IGFBP2, IGFBP3, IGFBP6, IGFBP7, IL10, IL12A, IL12B, IL17A, IL1A, IL23A, IL23R, IL24, IL33, IL4, IL4I1, IL6, ILK, IMPDH1, IMPDH2, ING1, ING2, ING4, ING5, INHA, INHBA, INSM1, IRAK1, IRAK4, IRF1, IRS4, ISG15, ISL1, ITGAV, ITGB3, JAK2, KANK1, KAT2A, KAT2B, KAT7, KCNH1, KCNJ5, KCTD11, KDM5B, KDR, KISS1, KIT, KITLG, KLF4, KLF6, KLK8, KMT5A, KRAS, KRT17, KRT18, L3MBTL1, LACTB, LAG3, LATS1, LATS2, LDHA, LEF1, LEP, LGALS8, LGALS9, LGR5, LGR6, LILRB1, LILRB4, LIMD1, LIMS1, LIN28A, LLGL1, LOXL2, LRRFIP1, LRRK2, LST1, LTA, LTF, LZTS1, MACC1, MAF, MAGEA4, MAGED1, MAGI2, MAP3K5, MAPK1, MAPK12, MAPK14, MAPK3, MAPK9, MAST2, MBP, MCC, MCM2, MCTS1, MDK, MDM2, MDM4, MELK, MEN1, MEOX2, MEPE, METTL13, MGAT5, MICA, MIF, MIMS2, MITF, MKI67, MMP14, MMP2, MMP9, MMRN2, MN1, MOB1A, MOB1B, MOB3B, MORF4L1, MRPS27, MSX2, MTBP, MTOR, MTSS1, MTUS1, MUC1, MUC4, MYCN, MYD88, MYLK, MYOD1, MYOG, NACC1, NDRG1, NDRG2, NDUFAF4, NECTIN2, NENF, NEURL1, NF1, NF2, NFATC1, NFKBIA, NGFR, NKX3-1, NLRC3, NME1, NME2, NOD2, NOP53, NOS2, NOTCH1, NOTCH2, NOX4, NPM1, NR1D1, NR3C1, NR4A3, NRBP1, NRG1, NRP1, NRP2, NTRK1, NUAK1, NUPR1, OCSTAMP, ODAM, OLFM4, OPTN, OSGIN1, OSM, PA2G4, PALB2, PATZ1, PAWR, PAX2, PAX3, PAX7, PBRM1, PCGF1, PCGF2, PDCD4, PDCD5, PDGFC, PDGFD, PDGFRA, PDGFRB, PDK1, PDPN, PDS5A, PEG10, PELI1, PF4, PGF, PGR, PHLDA2, PHLPP1, PHLPP2, PHOX2B, PIAS1, PID1, PIK3CA, PINX1, PKM, PKN1, PLAAT4, PLAG1, PLAU, PLCE1, PLCG1, PLG, PLK1, PLK2, PLK3, PLPP1, PLPP3, PMEPA1, PML, POLR3G, POU2F1, PPP1CC, PPP1R9B, PPP2CA, PPP2R5C, PRAME, PRDM1, PRDX1, PRDX2, PRKAG1, PRKCA, PRKCD, PRKCH, PRKCI, PRKD2, PRMT5, PSCA, PSEN1, PSMB10, PTAFR, PTCH1, PTEN, PTGDS, PTGES3, PTGS1, PTGS2, PTHLH, PTK2, PTK2B, PTK6, PTOV1, PTP4A1, PTPN11, PTPN14, PTPN2, PTPN22, PTPN6, PTPRC, PTPRJ, PTPRK, PVR, PYCARD, RACK1, RAD51AP1, RAF1, RAP1B, RARA, RARB, RARRES1, RASA1, RASGRP1, RASL10A, RASSF1, RASSF10, RASSF5, RB1, RB1CC1, RBBP4, RBBP9, RBL1, RBM15, RBM38, RBM5, RBMX, REL, RELA, RERE, REST, RET, RHBDF1, RHOA, RIPK2, RNF126, RNF13, RNF139, RNF213, RNF43, ROBO1, RORA, RPRD1B, RPS15A, RPS3, RPS6, RPS6KA1, RPS6KA2, RPS6KA3, RPS6KB1, RSPO1, RUNX2, RUNX3, RUVBL1, S100A6, S1PR1, SACK1A, SACK1D, SAMD9, SAPCD2, SART3, SASH3, SAV1, SCAND3, SCRIB, SDCBP, SELENOK, SERPINB1, SERPINB10, SERPINB3, SERPINB5, SETD4, SFRP1, SFRP2, SFRP4, SH2D2A, SHANK2, SHC1, SHC4, SHH, SIGLEC7, SIRT1, SIRT2, SIRT4, SIRT6, SIX2, SLAMF1, SLC7A5, SLC9A1, SMAD2, SMAD4, SMAD6, SMARCA4, SMARCB1, SMARCC1, SMARCD1, SMARCD3, SMPD3, SMYD2, SNAI2, SOS1, SP1, SP100, SPHK1, SPHK2, SPINK1, SPN, SPZ1, SQSTM1, SRC, SS18, SSTR4, ST18, STARD13, STAT1, STAT3, STAT5B, STAT6, STEAP4, STIP1, STK11, STK3, STK4, STOML2, SUDS3, SYK, SYNJ2BP, TACC2, TACSTD2, TARBP2, TBK1, TBX2, TBX3, TCF7L2, TCL1A, TCP10L, TEAD1, TEAD2, TEAD3, TEAD4, TERT, TES, TET2, TFAP2A, TFAP2B, TFAP2C, TFF1, TGFA, TGFB1, TGFBR1, TGFBR2, THBS1, THOC1, TIAM1, TICAM1, TIGAR, TIRAP, TJP1, TLR2, TLR4, TLR9, TMEFF2, TMEM106A, TMEM115, TMEM127, TMEM14A, TMEM8B, TMUB1, TNF, TNFAIP3, TNFAIP8, TNFRSF11A, TNFRSF12A, TNFRSF13B, TNFRSF13C, TNFRSF14, TNFRSF1B, TNFRSF21, TNFRSF4, TNFRSF8, TNFRSF9, TNFSF11, TNFSF12, TNFSF13, TNFSF13B, TNFSF14, TNFSF18, TNFSF4, TNFSF8, TNFSF9, TNK2, TNN, TNS3, TOPORS, TOX, TP53, TP53BP2, TP53I11, TP53INP1, TP63, TP73, TPBG, TPD52L2, TRAF3IP2, TRAF4, TRAF5, TRAF6, TREM2, TRIM24, TRIM27, TRIM32, TRIM7, TSC1, TSC2, TSG101, TSPO, TSPY1, TTLL3, TWIST1, TXN, TXNIP, TYR, TYROBP, UBE3A, UHRF1, ULK1, UMOD, USP11, USP17L2, USP28, UXT, VCAM1, VCAN, VEGFA, VEGFC, VHL, VIP, VSIR, VTCN1, WASHC1, WDR48, WDR62, WIPF1, WNT10B, WNT4, WNT5A, WT1, WTAP, WTIP, WWC1, WWTR1, XBP1, XCL1, XIAP, YAP1, YBX1, YTHDC2, YTHDF2, ZBTB48, ZBTB7A, ZBTB7C, ZFP36, ZFP36L1, ZGPAT, ZMYND11, ZNF217, ZNF268, ZNF304, ZNF703, ZNRF3

Column: CTM2-15-e70359-s005.xlsx-Sheet1-GeneID
Genes (1783): AAAS, AAK1, AAMP, AAR2, AASS, ABCB6, ABCD2, ABCD3, ABCE1, ABCF1, ABCF2, ABCF3, ABI1, ABI2, ABR, ACAA1, ACAD9, ACADM, ACAP2, ACAT1, ACBD3, ACLY, ACOT1, ACOT2, ACOT7, ACOT8, ACOT9, ACOX1, ACSF2, ACSL1, ACSL3, ACSL4, ACSS3, ACTB, ACTC1, ACTG1, ACTN1, ACTN4, ACY1, ADAM9, ADAR, ADD1, ADH5, ADK, ADNP, ADPGK, ADPRS, ADRM1, AFF4, AGAP1, AGFG1, AGK, AGL, AGO1, AGPS, AGTRAP, AHCTF1, AHCY, AHSA1, AIDA, AIFM1, AIMP1, AIMP2, AIP, AKAP8, AKT1, ALCAM, ALDH18A1, ALDOA, ALDOC, ALG2, ALYREF, AMPD2, AMPH, ANK1, ANLN, ANXA1, ANXA11, ANXA2, ANXA4, ANXA5, ANXA6, ANXA7, AP1B1, AP1G1, AP1M1, AP1S1, AP1S2, AP2A1, AP2A2, AP2B1, AP2M1, AP2S1, AP3B1, AP3D1, AP3M1, AP3S1, APEH, APEX1, API5, APMAP, APOBEC3H, APOL2, AQR, ARCN1, ARF1, ARF4, ARF5, ARF6, ARFGEF2, ARL1, ARL2, ARL3, ARL4C, ARL6, ARL6IP5, ARL8B, ARMC1, ARMC6, ARMC8, ARMC9, ARPC2, ARPC3, ARPC4, ARPC5, ASAH1, ASAP1, ASAP2, ASH2L, ASNS, ASPH, ATG3, ATG4B, ATG5, ATG7, ATP5PD, ATP5PO, ATP6AP2, ATP6V0C, ATP6V1D, ATXN10, ATXN2, ATXN3, AUP1, B3GALT4, BAG2, BAG3, BAG6, BASP1, BAX, BCAP29, BCAP31, BCAR1, BCAS2, BCAT1, BCAT2, BCCIP, BID, BIN1, BLMH, BLVRB, BOLA2, BOP1, BPNT1, BPNT2, BRAT1, BRCC3, BRD2, BRD4, BROX, BTAF1, BTF3, BUB3, BUD23, BUD31, BZW1, BZW2, C1QBP, C6orf58, C9orf78, CAB39, CADM1, CALD1, CALM3, CALR, CALU, CAND1, CAP1, CAP2, CAPG, CAPZB, CARF, CARM1, CASP1, CASP3, CAV1, CBR1, CBR3, CBX3, CBX5, CCAR1, CCAR2, CCDC6, CCDC88A, CCDC9, CCM2L, CCN1, CCN6, CCND1, CCNH, CCNK, CCNL1, CCT6A, CD109, CD151, CD276, CD2AP, CD44, CD47, CD59, CD63, CD68, CD70, CD81, CD9, CDC16, CDC27, CDC37, CDC42, CDC5L, CDC73, CDK1, CDK12, CDK13, CDK2, CDK4, CDK5, CDK9, CDO1, CDS2, CDV3, CEBPB, CELF1, CENPB, CENPF, CENPU, CEP41, CERS6, CETN2, CHD4, CHMP5, CHMP6, CHMP7, CHP1, CHTOP, CIAO1, CIAO2B, CIRBP, CKAP4, CKAP5, CLCC1, CLGN, CLIC1, CLIC4, CLINT1, CLIP1, CLIP2, CLK2, CLMP, CLPB, CLPP, CLPX, CLU, CMC1, CMC2, CMTR1, CNBP, CNDP2, CNN2, CNN3, CNOT1, CNOT3, CNOT9, CNPY2, CNPY3, COASY, COG4, COG5, COG7, COMT, COPA, COPB1, COPB2, COPE, COPG1, COPG2, COPS4, COPS5, COPS6, COPS7A, COPS8, COPZ1, COPZ2, COTL1, COX20, COX5A, COX5B, CPNE1, CPNE3, CPSF6, CPSF7, CPT1A, CPT1C, CPT2, CREB1, CRIP2, CRK, CRKL, CRTAP, CSDE1, CSE1L, CSK, CSN2, CSN3, CSNK2B, CSRP1, CSRP2, CSTF1, CSTF2, CSTF3, CTBP1, CTBP2, CTDP1, CTSA, CUL1, CUL3, CUL4A, CUL4B, CUTA, CWC15, CWC22, CWC27, CWF19L1, CYB5B, CYCS, CYRIB, CZIB, DAB2, DAD1, DBNL, DCPH1, DCPS, DCTD, DCTN1, DCTN2, DCTN3, DCTN4, DCTN5, DCUN1D1, DCUN1D5, DCXR, DDAH2, DDB1, DDB2, DDOST, DDR2, DDX1, DDX17, DDX18, DDX21, DDX23, DDX24, DDX3X, DDX42, DDX46, DDX47, DDX5, DDX50, DDX54, DDX6, DECR1, DEGS1, DEK, DENR, DERA, DESI1, DFFA, DHFR, DHRS7, DHX15, DHX16, DHX29, DHX30, DHX36, DHX38, DHX9, DIDO1, DIS3, DKC1, DLD, DLG1, DNAJC19, DNM1L, DNM2, DNMT1, DNPEP, DOCK7, DOHH, DOK1, DPH5, DPM1, DPP3, DPP7, DPP9, DPY30, DPYD, DRG1, DRG2, DTD1, DTNA, DUS1L, DUS3L, DUT, DVL2, EBP, ECE1, ECH1, ECI1, ECI2, ECPAS, ECSIT, EDC3, EDC4, EDF1, EEA1, EEF1A1, EEF1B2, EEF1D, EEF1G, EEF2, EFHD2, EFL1, EGFR, EGLN1, EHBP1, EHD1, EHD2, EHD3, EHD4, EIF1, EIF2A, EIF3A, EIF3B, EIF3C, EIF3D, EIF3E, EIF3F, EIF3G, EIF3H, EIF3I, EIF3J, EIF3K, EIF3L, EIF3M, ELAVL1, ELMO2, ELOB, ELOC, ELP1, ELP2, ELP3, EMC1, EMC10, EMC2, EMC3, EMC7, EMD, EMG1, EMP3, ENAH, EPDR1, EPG5, EPHA2, EPN1, EPS15, EPS8, ERAP1, ERBIN, ERH, ERI3, ERO1A, ERP29, ERP44, ESS2, ESYT1, ESYT2, ETFA, ETFB, ETHE1, ETS1, EVPL, EWSR1, EXO1, EXOC2, EXOC3, EXOC4, EXOC5, EXOC7, EXTL2, FADD, FAF1, FAF2, FAHD1, FAM3C, FAS, FBXO22, FBXO7, FDPS, FEN1, FHL1, FHL2, FHOD1, FIBP, FIS1, FITM2, FKBP2, FKBP3, FKBP4, FKBP8, FKBP9, FLII, FLNA, FLNB, FLNC, FLOT1, FMR1, FN1, FNTA, FNTB, FOXK1, FOXP1, FSCN1, FSTL1, FTO, FUBP1, FUBP3, FUS, FXR1, FXR2, FYCO1, G3BP1, G3BP2, G6PD, GABPA, GALE, GALK1, GAMT, GANAB, GBF1, GBP1, GBP3, GCC1, GCDH, GCN1, GDAP1, GET3, GET4, GFM1, GFPT1, GFPT2, GGCT, GGH, GID8, GIPC1, GLMP, GLOD4, GLRX3, GLTP, GLYR1, GMDS, GMFB, GMPPA, GMPPB, GMPR2, GNA11, GNA13, GNAI1, GNAI2, GNAI3, GNL1, GNL3, GNPNAT1, GNS, GOLM1, GOSR1, GOSR2, GPD2, GPHN, GPKOW, GPN1, GPNMB, GPX1, GPX8, GRB2, GRHPR, GRSF1, GRWD1, GSDME, GSK3A, GSK3B, GSPT2, GSTK1, GSTM1, GSTM4, GSTO1, GSTP1, GSTT1, GSTZ1, GTF2B, GTF2I, GYS1, H1-10, H2AZ2, HACD3, HACL1, HACL2, HADHA, HADHB, HAGH, HARS1, HAT1, HBS1L, HCCS, HCFC1, HDAC1, HDAC2, HDGF, HDHD5, HEBP1, HEBP2, HERC4, HEXA, HEXB, HFE, HGS, HIBCH, HIGD2A, HINT1, HINT2, HIP1, HIP1R, HK1, HK2, HLA-A, HLA-B, HLA-C, HM13, HMGA1, HMGA2, HMGB1, HMGB2, HMGCL, HMGN2, HMMR, HMOX1, HMOX2, HNRNPC, HNRNPD, HNRNPF, HNRNPK, HNRNPL, HNRNPM, HNRNPR, HNRNPU, HOOK3, HPRT1, HSD17B10, HSDL2, HSF1, HSPA9, HSPB1, HSPB6, HTRA1, HTRA2, HUWE1, HYOU1, IAH1, ICMT, IDE, IDH3A, IDH3B, IDH3G, IDI1, IFI30, IFIT5, IFNA5, IFT25, IGBP1, IGF2R, IGFBP4, IKBIP, IKBKG, ILF2, ILF3, ILK, ILKAP, IMPA1, INF2, INPPL1, INTS7, IPO11, IPO4, IPO5, IPO7, IPO8, IPO9, IRAK4, IRGQ, ISCU, ISOC2, IST1, ITCH, ITGAL, ITPA, ITPR3, IVD, IWS1, JMJD6, JUN, JUNB, JUND, KANK2, KCMF1, KCNK1, KDM1A, KDSR, KHSRP, KIAA1217, KIF1B, KIF2A, KIF2C, KIF3A, KIF3C, KIF5B, KIFBP, KIFC1, KLC1, KLC2, KLF16, KPNB1, KRI1, KTI12, KTN1, KYAT3, KYNU, LACTB, LAMB1, LAMB2, LAMC1, LAMP1, LAMP2, LARP1, LARP6, LARP7, LAS1L, LASP1, LBR, LDHA, LDHB, LDLR, LDLRAP1, LEMD2, LEMD3, LEO1, LETM1, LGMN, LIMA1, LIMS1, LIMS4, LMAN1, LMAN2, LMF2, LMNA, LMNB1, LMNB2, LMO7, LPIN1, LPP, LPXN, LRIG1, LRP1, LRP10, LSG1, LSM1, LSM12, LSM3, LSM4, LSS, LUM, LUZP1, LYAR, LZIC, MACF1, MAGOHB, MANF, MAP1A, MAP1B, MAP1S, MAP2, MAP4, MAPK3, MAPKAP1, MARK2, MAT2B, MATR3, MAVS, MBNL1, MBOAT7, MCCC1, MCCC2, MCM2, MCM3, MCM4, MCM5, MCM6, MCM7, MCMBP, MCTS1, MEAK7, MED1, MED15, MED20, MED23, MED31, MED6, MEDAG, MEF2C, MEPCE, MESD, MEST, MFF, MFGE8, MFN1, MFN2, MGLL, MGST1, MGST3, MICU2, MIF, MINK1, MIX23, MLEC, MLH1, MMAB, MMP14, MMP2, MMS19, MOB1A, MOB4, MOGS, MON2, MOV10, MPI, MPRIP, MPZL1, MRC2, MRE11, MRI1, MRTFB, MRTO4, MSH2, MSH6, MT-ATP6, MT-CO1, MT-CO2, MT-CYB, MT1H, MTA2, MTCH1, MTCH2, MTDH, MTMR6, MTOR, MTPN, MTREX, MTX1, MTX2, MUC19, MVP, MYDGF, MYEF2, MYG1, MYH10, MYH14, MYH9, MYL1, MYL6, MYL9, MYLK, MYO19, MYO1B, MYO1C, MYO1E, MYO5C, MYO6, MYO9B, MYOF, NAA10, NAA15, NAA25, NAA30, NAA50, NACA, NACC1, NAF1, NAGA, NAGK, NAMPT, NASP, NAT10, NAT14, NBN, NCBP1, NCBP2, NCDN, NCEH1, NCK1, NCKAP1, NCLN, NCOA5, NDE1, NDRG1, NDRG3, NEDD1, NEDD4, NEDD8, NEK6, NEK9, NELFA, NELFB, NELFE, NEMF, NEURL1, NFIC, NFIX, NFKB2, NFS1, NFU1, NGLY1, NIT1, NIT2, NMD3, NME1, NME2, NMI, NMT1, NNMT, NOC3L, NOL3, NOL6, NOMO1, NONO, NOP2, NOP53, NOP56, NOP58, NOP9, NOSIP, NPC1, NPC2, NPLOC4, NPM1, NPM3, NPTN, NQO1, NR3C1, NRBP1, NRDC, NRP1, NSDHL, NSF, NSMCE3, NSRP1, NSUN2, NTAN1, NTMT1, NTPCR, NUBP1, NUBP2, NUCB1, NUCB2, NUCKS1, NUDC, NUDT21, NUDT5, NUDT9, NUFIP2, NUMA1, NUMB, NUP35, NUP37, NUP43, NUP50, NUP54, NUP58, NUP85, NUP88, NUP93, NUP98, NUTF2, NXF1, OAS3, OAT, OGA, OGFR, OGT, OLA1, OPA1, OPTN, ORC2, ORC5, OSBP, OSGEP, OSTC, OSTF1, OTUB1, OVCA2, OXA1L, OXSM, OXSR1, P3H1, P3H2, P3H3, P4HA1, P4HA2, P4HB, PA2G4, PABPC1, PABPC4, PABPN1, PAF1, PAFAH1B1, PAIP1, PAK2, PAK4, PALLD, PALM2AKAP2, PALMD, PALS2, PANK2, PANK4, PANX1, PARK7, PARN, PARP1, PARP4, PARVA, PARVB, PATL1, PAWR, PBDC1, PCBP1, PCBP2, PCBP3, PCCB, PCID2, PCM1, PCNA, PCNP, PDCD4, PDCD5, PDCD6, PDCL3, PDE12, PDIA3, PDIA4, PDIA6, PDP1, PDS5A, PDS5B, PDXK, PEA15, PEBP1, PEF1, PELO, PELP1, PEPD, PEX14, PEX19, PEX5, PFDN2, PFDN4, PFDN5, PGAM1, PGAM5, PGK1, PGM1, PGM2, PGM3, PGP, PGPEP1, PHB1, PHB2, PHF5A, PHF6, PHGDH, PHPT1, PIGK, PIGS, PIGT, PIN1, PIR, PJA2, PKN1, PLCB3, PLCD1, PLCG1, PLD3, PLEC, PLIN3, PLIN4, PLOD1, PLOD2, PLOD3, PLP2, PLRG1, PLS1, PLS3, PML, PMM1, PMPCB, PMVK, PNKP, PNO1, PNPT1, POLDIP3, POLR1C, POLR1G, POLR2A, POLR2B, POLR2C, POMC, PON2, POP1, PPCS, PPIA, PPIB, PPID, PPIF, PPIH, PPIL1, PPIL3, PPIL4, PPM1A, PPM1B, PPM1F, PPM1G, PPME1, PPOX, PPP1CA, PPP1CB, PPP1R12A, PPP1R13L, PPP1R3A, PPP2R1A, PPP4C, PPP4R1, PPP4R2, PPP5C, PPP6R1, PPT1, PQBP1, PRAF2, PRCC, PRDX1, PRDX2, PRDX3, PRDX4, PRDX5, PRDX6, PREB, PREP, PRG4, PRKDC, PRKRA, PRMT1, PROCR, PRPF19, PRPF31, PRPS1, PRRC1, PRRX1, PSD3, PSIP1, PSMD1, PSMD2, PSMD3, PSMD4, PSMD5, PSMD6, PSMD7, PSMD8, PSMD9, PSME1, PSME2, PSME3, PSME4, PSMF1, PSMG1, PSMG2, PSPC1, PTBP1, PTBP3, PTGES2, PTGR1, PTGR2, PTH2, PTK2, PTMA, PTMS, PTPA, PTTG1, PTX3, PUF60, PUM1, PURA, PURB, PUS7, PVR, PXDN, PXK, PYCR2, PYGB, PYGL, PYM1, QDPR, QKI, QSOX1, QSOX2, QTRT2, RAB10, RAB13, RAB14, RAB18, RAB1A, RAB1B, RAB21, RAB23, RAB2A, RAB2B, RAB31, RAB34, RAB35, RAB3B, RAB5A, RAB5B, RAB5C, RAB6A, RAB6D, RAB7A, RAB8A, RAB8B, RABL6, RAC1, RACK1, RAD50, RAI14, RALA, RALB, RALY, RAN, RAP1A, RAP1B, RAP1GDS1, RAP2B, RAPH1, RASA1, RB1, RBBP4, RBBP7, RBBP9, RBM10, RBM12, RBM14, RBM22, RBM25, RBM26, RBM3, RBM39, RBM4, RBM8A, RBMS1, RBMX, RBP2, RBPJ, RBPMS, RBX1, RCC1, RCC2, RCN1, RCN2, RDH11, RDH14, REEP5, RELCH, RER1, RFC1, RFC2, RFC3, RFC4, RFC5, RFTN1, RGS11, RHEB, RHOA, RHOC, RHOG, RHOT1, RHOT2, RIC8A, RIN1, RING1, RIPK2, RLIM, RMDN3, RND3, RNPS1, RO60, ROBO1, ROCK1, ROCK2, RPAP1, RPE, RPL14, RPN1, RPN2, RPP30, RRAGA, RRAGC, RRAS, RRAS2, RRBP1, RRM1, RRP12, RRP8, RRS1, RSF1, RSRC2, RSU1, RTCA, RTCB, RTF1, RTF2, RTN3, RTN4, RTRAF, RUFY1, RUSF1, RXRB, S100A6, SAAL1, SACM1L, SAE1, SAFB, SAMD1, SAMD9, SAMM50, SAP18, SAR1A, SAR1B, SARM1, SARNP, SART3, SBDS, SCAF4, SCFD1, SCN2A, SCO2, SCP2, SCPEP1, SCRIB, SCRN1, SCRN2, SCRN3, SCYL1, SCYL2, SDF2, SDHA, SDHB, SDSL, SEC13, SEC62, SEC63, SELENOO, SENP3, SERPINB2, SERPINE1, SET, SETD7, SF3A1, SF3A2, SF3A3, SF3B1, SF3B2, SF3B3, SF3B4, SF3B6, SFPQ, SFXN1, SFXN3, SGPL1, SGTA, SHC1, SHOC2, SIL1, SIN3A, SIN3B, SIX4, SKIC8, SKP1, SLC25A10, SLC25A32, SLC30A7, SLFN5, SLK, SLTM, SMAD2, SMAD3, SMAP1, SMAP2, SMARCB1, SMC1A, SMC2, SMC3, SMC4, SMG8, SMNDC1, SMPD1, SMTN, SMU1, SMUG1, SMYD5, SND1, SNRPA, SNRPD1, SNRPD2, SNRPD3, SNTB1, SNTB2, SNW1, SNX1, SNX17, SNX18, SNX2, SNX21, SNX3, SNX33, SNX4, SNX5, SNX6, SNX8, SNX9, SOAT1, SON, SORBS3, SPAG1, SPAG9, SPART, SPAST, SPC24, SPC25, SPCS2, SPCS3, SPG21, SPTBN1, SQOR, SREK1, SRP14, SRP19, SRP54, SRP68, SRP72, SRPK1, SRPRA, SRPRB, SRR, SRRM2, SRRT, SRSF1, SRSF2, SRSF3, SRSF4, SRSF6, SRSF7, SSBP1, SSRP1, SSU72, STAM, STAM2, STAT1, STAT2, STAT3, STAU1, STAU2, STIM1, STIP1, STK10, STK24, STK26, STK38, STK39, STMN1, STMN2, STOM, STRAP, STRN, STT3A, STUB1, STX10, STX12, STX16, STX4, STX5, STX6, STX7, SUGP2, SUMF1, SUMF2, SUMO1, SUMO2, SUN2, SUPT5H, SURF4, SVIL, SYAP1, SYF2, SYK, SYMPK, SYNC, SYNE1, SYNE2, SYPL1, TAB1, TAB2, TACC1, TACO1, TAF10, TAF15, TAMM41, TAOK1, TAP1, TAPBP, TBCA, TBCB, TBCD, TBCE, TBL2, TBL3, TCEA1, TECR, TENT4B, TEX10, TFCP2, TFG, TFPI2, TFRC, TGM2, THEM6, THOC2, THOC6, THOP1, THY1, THYN1, TIA1, TIAL1, TIGAR, TIMM23, TIMM29, TIMM44, TIMM50, TIMP1, TIPRL, TJAP1, TJP2, TKFC, TKT, TLE1, TLE4, TLN1, TLN2, TLR6, TMCO1, TMED2, TMED4, TMED5, TMED7, TMED9, TMF1, TMOD3, TMX1, TMX2, TMX3, TMX4, TNPO1, TNPO3, TOE1, TOM1, TOMM22, TOMM34, TOMM40, TOP1, TOR1A, TOR1B, TOX, TP53BP2, TP53RK, TPCN1, TPD52L2, TPM1, TPM2, TPM3, TPM4, TPMT, TPP1, TPP2, TPR, TPRG1L, TPT1, TRA2B, TRAP1, TRIM28, TRIM3, TRIOBP, TRIP10, TRIP12, TRIP4, TRIP6, TRIR, TRMT1, TRMT1L, TRMT5, TRMT6, TRMT61A, TRNT1, TSFM, TSLIG1, TSN, TSNAX, TSPO, TSR1, TTC1, TTC4, TTC9C, TTF2, TTI1, TTYH3, TUFM, TUSC3, TUT7, TWF1, TWF2, TXLNA, TXNL1, TXNRD1, TXNRD2, TYRP1, U2AF1, U2AF2, U2SURP, UAP1, UBA1, UBA3, UBA5, UBA6, UBA7, UBAP2, UBE2H, UBE2I, UBE2K, UBE2M, UBE2N, UBE2O, UBE2S, UBE2Z, UBE3A, UBE3C, UBE4A, UBE4B, UBFD1, UBTF, UBXN1, UBXN4, UBXN6, UBXN7, UCHL3, UCHL5, UEVLD, UFD1, UFL1, UFM1, UGDH, UIMC1, UMPS, UPF1, UPP1, UQCC1, UQCRC1, UQCRC2, URGCP, USO1, USP9X, UTRN, VAC14, VAMP3, VAMP7, VAPA, VAPB, VASN, VASP, VAT1, VBP1, VCL, VDAC1, VDAC2, VDAC3, VEZF1, VPS16, VPS28, VPS29, VPS35, VPS45, VPS4A, VPS4B, VPS51, VPS53, VRK1, VTA1, VTI1A, WASF2, WASL, WBP11, WDFY1, WDHD1, WDR1, WDR12, WDR18, WDR26, WDR4, WDR44, WDR5, WDR6, WDR7, WDR77, WDR82, WIPI1, WNK1, XAB2, XPO1, XPO5, XPO6, XPO7, XPOT, XRCC5, XRCC6, XRN1, XRN2, XYLB, YAF2, YAP1, YIF1A, YIF1B, YKT6, YLPM1, ZC3H4, ZC3HC1, ZFP91, ZFR, ZGPAT, ZMPSTE24, ZNRD2, ZPR1, ZW10, ZYX

Column: CTM2-15-e70359-s006.xlsx-Sheet1-Genes
Genes (56): ABCF1, AP3D1, API5, ARF1, ARF4, ARPC3, BCAS2, C6orf58, CALM3, CBX3, CD276, CNBP, CNPY2, COTL1, CYCS, DCPS, DDX23, DUT, FAM3C, GALE, HMGA2, IFT25, LMAN2, MANF, MGST1, MT-CYB, NOP2, NUP37, OAS3, OPA1, PATL1, PPM1F, PTMA, PVR, RAB8A, RBM3, RBX1, REEP5, RTCA, S100A6, SART3, SF3B1, SNRPD3, SNX8, SPAG9, SSBP1, STK24, STX7, TIPRL, TPM2, TSN, TSPO, UBE2M, UBE2Z, XPO7, ZC3H4
